Paper: PMC9836035
Gene lists read by software from the paper's tables and supplementary files (Rummagene). Names were converted to human gene symbols, whatever the organism studied; row order is not kept.

Column: v1.xml-Table_2-MAPPED_GENE
Genes (19): ACAD10, ACAN, ADA2, BTRC, CCDC170, DNAH10, EBF3, ENG, FHL2, HAO1, KCNAB1, MICB, PCDH17, PPP1R10, SPRY2, SYNGR1, TRERF1, TUSC3, ZC3HC1
